Paper: PMC4673726
Source: Rummagene, which extracts columns of genes from supplementary tables. Genes are given as human symbols even where the study used another organism, and not in the table's order.

Column: 13148_2015_Article_159.nxml--FEM_seed
Caption: incorporates pathway-level information, such as that provided by a comprehensive high-quality human protein interactome [**1**]  FEMs associated with ER+ breast cancer as inferred in the TCGA data setTGFB1I1KRT18LEPCCL11FAM107APROCFSTL1MMECAV1
Genes (9): PROC, CAV1, KRT18, LEP, CCL11, FAM107A, MME, FSTL1, TGFB1I1
